Paper: PMC5714870
Source: Rummagene, which extracts columns of genes from supplementary tables. Genes are given as human symbols even where the study used another organism, and not in the table's order.

Column: fimmu-08-01689.nxml--Gene_symbol
Caption: differentiated controls from sALS patients and segregated these latter into two clusters (sALS1 and sALS**2**)  Fold-change differential expression of histamine-related genes in motor cortex and spinal cord of sporadic ALS (sALS) patientssALS1/controlADCY1ADCY2ADCY3ADCY6ADCY9AOC1CREB1CREMGNA11GNAI1GNAOlGNAQGNASGNAZGNB1GNB2GNB4GNG10GNG11GNG13GNG3GNG4GNG5GNG7GNGT1HDCHNMTHRH1HRH2HRH3HRH4ICAM1IL10IL12BIL1BIL6ITPR1MAP2K2MAPK1MMP1MMP13MMP9NFATC1NFATC2NFKB1NFKB2NOS2PLCB1PLCB3PRKACAPRKACBPRKAR1APRKAR2APRKAR2BPRKCARAF1RELRELARELBTNFVCAM1
Genes (60): GNG5, GNB4, PLCB1, GNG4, GNB1, GNG3, REL, HNMT, ADCY1, RELA, PRKAR1A, RELB, IL1B, MAPK1, AOC1, NFATC1, IL12B, PRKACB, GNG13, ADCY3, HRH2, GNG10, VCAM1, ADCY2, MMP1, GNG11, GNAI1, ADCY9, MMP9, IL6, TNF, HRH3, RAF1, GNAZ, ICAM1, GNGT1, CREM, ITPR1, NOS2, GNAQ, GNAS, GNB2, PRKAR2A, CREB1, MAP2K2, IL10, HRH4, PRKAR2B, MMP13, ADCY6, PRKACA, NFKB1, HRH1, GNA11, NFKB2, PLCB3, HDC, NFATC2, GNG7, PRKCA
